Paper: PMC6954985
Source: Rummagene, which extracts columns of genes from supplementary tables. Genes are given as human symbols even where the study used another organism, and not in the table's order.

Column: v1.xml-Table_1-Gene
Genes (6): DLG2 FHAD1 ZFPM2 LRRC69 MEIS2 HLA-DQA1
